Gene lists read by software from the paper's tables and supplementary files (Rummagene). Names were converted to human gene symbols, whatever the organism studied; row order is not kept.

Genes (31): ADAM12, AKT3, ARHGEF7, ASTN2, BRINP1, CACNA2D3, CERS3, DMRT2, FGF10, KANK4, KCNQ1, KHDRBS3, LIMCH1, MDGA1, NCOA2, NTM, PDE11A, PKHD1, PPARGC1A, PPM1B, RAB11FIP2, ROBO1, SLC30A8, SLIT2, STXBP5L, TAFA2, TCERG1L, TIAM1, TTLL11, TUSC3, ZNF385B
Column: 12864_2024_10084_MOESM1_ESM.docx-3-Genes

Paper: PMC10865613
